Source: Rummagene, which extracts columns of genes from supplementary tables. Genes are given as human symbols even where the study used another organism, and not in the table's order.

Genes (36): ABI1, ABI2, AP2A1, ARHGAP44, BAIAP2, CAPRIN1, CYFIP1, CYP46A1, DCTN1, DCTN2, EIF4E, ELAVL1, ELAVL2, ELAVL3, ELAVL4, ERC2, FAM120A, HNRNPH1, HOMER1, HSPA8, LARP1, LARP4B, MAP2, NCKAP1, PABPC1, PABPC4, PRDX2, PURB, PURG, RAC1, RPS3, SHFL, SYNCRIP, U2SURP, UPF1, WASF1
Column: mmc2.xlsx-Table_S6-Supplementary_Table_6
Caption: not accessible to solvent when CYFIP1 is in the WRC (Figure 1A, bottom panels, **Table S1**)  Document S2. Tables S1–S6Table S1. Surface Accessible Surface (SAS) of the Lys743, (side chain and backbone) for the free CYFIP1 or CYFIP1 embedded within the WRC.Table S2. MS analysis of the proteins co-immunoprecipitating with CYFIP1 in whole cortical lysates. Swissprot protein names and accession numbers are reported. The number of single peptides is also indicated.Table S3. Aliases of the CYFIP1 co-interacting proteins identified by MS. Swissprot name, Swissprot and MGI accession number, and a list of gene/protein aliases are reported. Proteins are reported in alphabetical order.Table S4. CYFIP1 interactome at synapses. MS analysis of the proteins co-immunoprecipitating with CYFIP1 in cortical synaptoneurosomes. Protein names and accession numbers are reported according to Swissprot. The number of single peptides is also indicated.Table S5. Involvement of the CYFIP1 interactors in neuropsychiatric disorders. Swissprot name, Gene ID, OMIM ID of CYFIP1 interactors is reported. The genes were annotated for their involvement in diseases based on literature or GWAS study (Schizophrenia). The following disorders were annotated: Intellectual Disability (ID), Autism Spectrum Disorder (ASD), Attention Deficit Hyperactivity Disorder (ADHD), Schizophrenia (SCZ), Major Depressive Disorder (MDD) and Alzheimer's disease (AD). The last column indicates the p value of the association of the gene with Schizophrenia using VEGAS software.Table S6. Gene-based association results for CYFIP1 co-interactors in Schizophrenia. Gene names of the CYFIP1 co-interactors are reported together with the total number of SNPs available in the gene, and the gene-based p-value and the name of the most significant SNP

Paper: PMC3781321
